Paper: PMC2820589
Source: Rummagene, which extracts columns of genes from supplementary tables. Genes are given as human symbols even where the study used another organism, and not in the table's order.

Column: nihms146476.nxml--Gene_Symbol
Caption: BST2CCNA1CXCL10FLJ20035G1P2HERC6IFI27IFI35IFI44IFI44LIFIT1IFIT4IFITM1IRF7LAMP3MCL1MDA5MX1OAS1PLSCR1STAT1
Genes (20): BST2, CCNA1, CXCL10, HERC6, IFI27, IFI35, IFI44, IFI44L, IFIH1, IFIT1, IFIT3, IFITM1, IRF7, ISG15, LAMP3, MCL1, MX1, OAS1, PLSCR1, STAT1
